Source: Rummagene, which extracts columns of genes from supplementary tables. Genes are given as human symbols even where the study used another organism, and not in the table's order.

Genes (5): SCD, GPD1, FAS, LPL, G6PC1
Column: main.nxml-Table_4-Gene

Paper: PMC11532936
